Paper: PMC10741095
Source: Rummagene, which extracts columns of genes from supplementary tables. Genes are given as human symbols even where the study used another organism, and not in the table's order.

Column: bioengineering-10-01441.nxml--Principal
Caption: contribution rate of each feature vector were computed, and the results are displayed in **Table 2**  Each feature vector’s contribution rate and cumulative contribution rateF1F2F3F4F5F6F7F8
Genes (6): ATP5PF, F2, F3, F5, F7, F8
